Paper: PMC10102845 (part 1 of 4)
Source: Rummagene, which extracts columns of genes from supplementary tables. Genes are given as human symbols even where the study used another organism, and not in the table's order.

Column: can-22-2236_supplementary_data_suppst1-st7.xlsx-S3-Unnamed_12
Caption: Supplementary Tables  Click here for additional data file
Genes (1057): CYP4B1, CRYL1, KCNK9, H4C13, ESRRG, TBX1, THBS4, SP7, HLA-DOA, DZIP1, SRCIN1, NAALADL1, LTF, ANXA6, RARA, KRT7, CLYBL, CCDC33, GSTM5, DLX5, MEIS2, FAIM2, CANT1, MMP14, OLIG1, DLEC1, GDF7, RBBP8NL, LRRC32, PDE4DIP, DENND6B, EN1, SLC4A11, TRIO, CHN2, PAX8, GATM, ALX1, KCNJ12, SLC22A8, ACOX2, MIB2, TBX6, NR2F1, GABRB3, PRIMA1, AQP2, PLTP, GSTM2, ZPBP2, COL1A1, TAFA3, NUCLEOLIN, NOL4L, BCAS1, MCF2L, PTPN6, FGF18, CORO1C, RASGRP4, KIAA1614, SHH, ATP1A2, PEAK3, TMEM171, MAD1L1, ACKR3, ZNF90, EMILIN1, GPR25, CLIC6, AIF1, SPMIP8, TTC34, ALPK2, MST1, FJX1, YBEY, LIMD2, POM121L2, ACER1, RIMS3, ABCB1, GMDS, RPRD1B, WRAP73, DUSP6, ACOX3, CDHR2, TACC1, KLHL29, MSANTD3, PLEKHA7, TSC2, CD8A, NRG2, CAVIN1, DGKZ, FZD2, CCT8L2, ONECUT1, IL40, PRRG3, MYO7A, TMEM235, COLEC11, HLX, NXPH4, C12orf42, NCOR2, CPXM1, SH3BP1, PLEC, SH3PXD2A, MAF, GUCY2D, TET1, MAPK10, TAC1, FOXF2, ADCY8, ZNF75D, FAM181B, ZC3H12D, ZFP64, CHST11, RAPGEF5, NXN, NKX2-8, GPR150, APCDD1, SHOX2, SHCBP1L, TCAF1, KCNH6, MAP2, VAX2, CLDN9, CASR, L1TD1, ROBO2, CD200, SHROOM2, DGKA, CDKN1C, PACS2, GTF2IRD1, PRSS50, SH2D3C, KLF8, SOCS3, PKP3, FOXP1, SLC25A2, NHLH2, BARX1, UNC13D, RIPK3, KLHL26, SIM1, BRD2, MEF2D, ERN1, QRFPR, SLC16A2, DLGAP1, SYT7, PGLYRP2, MACF1, MT1E, MAGEE1, CRLF1, FES, GATA6, MAMDC2, DENND2A, SIPA1L1, SCAND3, ENG, TMEM94, SLC12A5, CA3, SMARCA2, ANKRD7, FOXP4, PHOX2A, IL20RA, PRR15, PITX1, GP5, LDLRAD4, TSPY8, SERPINF1, GFI1, MRM3, CAPG, PIP5K1C, CYP26C1, MAGIX, EPHA10, ADORA3, ADD3, LPAR1, LY6K, TSSC4, LAYN, ZAR1, TBPL2, SLC49A3, KDM2B, TNFSF4, TBC1D1, VSNL1, TERT, ADGRL4, PHLDB1, RASL10A, KCNG1, ADCY9, ANKDD1B, AOC3, KANK2, RNF39, EYA4, NCS1, NID2, SULT1C4, DNAJC6, SOX6, FHL1, SMIM10, ZNF106, PHF11, MARK4, PROCA1, ALOX15, GPX3, CCDC17, CDH20, NFATC4, ADCY1, SLC2A3, CD93, TGFB1I1, CDK2AP1, SEPTIN9, CHFR, NYAP1, NTM, PROX2, PTGER4, MDFI, STAC2, SLFN12L, NR1I2, BARHL2, SFXN5, ODAD3, TMEM63A, PGLYRP4, FAXDC2, CUX2, ARSI, DGKQ, PACSIN1, HPDL, SLC2A14, ATP8A2, FSCN1, SCGB3A1, RGN, NEUROG1, PDE4B, ST8SIA3, ASPG, GAD1, RINL, CREB3L1, ACSS3, SPATA6, TJP2, C9orf152, DOK3, ASIC2, C1QTNF12, FGFR4, ABAT, PTCH2, SLC12A4, TOX2, PLAC9, TCF24, SERPINB6, DAB1, DUSP29, NINL, ALX4, INPP5F, SPRED3, SRC, LRMDA, RGS12, MTMR6, DNAH5, PAX2, AKAP19, ANKRD33, PTGDS, LMX1A, DNHD1, DPP6, PGS1, GRIN2A, DAB2IP, OTX2, ATP11A, PRAG1, MSI1, HAPLN3, ZNF492, PCDHB9, MAP7D2, LTK, CMTM5, SPAG6, CX3CL1, HFE, SECTM1, H4C6, IZUMO1, PRICKLE2, DISP3, ADPRHL1, SP6, CD63, NPAS2, KIAA1549L, VWC2, PBX1, CUL9, PLD3, PAX6, PDX1, SMIM24, SLC10A5, SPMIP6, PTPRF, POMC, SSTR1, TNFSF13B, OR1A2, ANKMY1, FBXO17, ACOT7, CMTM3, SLC16A11, ADGRG1, SYNGAP1, ADAM33, CD34, KCNH2, SIX3, ASCL4, SSH1, PRKCZ, SORL1, MCC, DGLUCY, GPRASP3, HPSE2, ARHGAP45, EGFL6, STAT5A, POLE2, CYP2B6, KCNS1, ARHGEF10L, CCM2, SLC13A3, CLDN14, F2RL3, CRACDL, RNH1, GPR35, EMILIN3, GRIA2, TMLHE, ZIC1, PLEKHB1, SEZ6L2, MAP1A, LGALS2, OTX1, RIPOR3, TPM4, LACTBL1, CITED1, PTPRN2, NAALAD2, CRYGN, CRYGD, CYBRD1, SMG6, ALOX5, ARHGAP40, CTSK, HAAO, MCIDAS, JAK3, WT1, ASGR1, C1orf50, ZMIZ1, TRPM8, RGL3, KCNMA1, H2AC11, TEK, FABP3, PLLP, EFS, WNT3, CXCL6, PTPRN, RAI1, HSPB6, PPFIBP2, ARSG, GSC, MYO15B, POR, FGFR1, CLDN10, TMEM51, SLC2A5, PPCDC, OCA2, SCNN1B, DYNLT5, SLC32A1, IRAG1, CDX2, CDIP1, NR5A2, C22orf15, MYOF, CFAP161, HHEX, RPH3AL, HES5, H3C12, FBLN5, ALPK3, SYNPO, SMTN, SALL4, DENND2B, SIGLEC15, SOX1, MYH9, MT1A, PPP1R36, ITGA9, FFAR2, ITPKB, CTPS1, CLDN11, PTP4A2, RASGEF1A, SSUH2, GLI2, S100A2, ABCB5, ZNF263, AOX1, CPN1, DDR2, NKX3-2, MEST, MYORG, ZC3H3, ZMIZ2, SKOR1, TNFAIP3, OXCT1, PLAAT5, HOXD12, MYF6, HS3ST1, VWA5B1, UBA7, AKR7L, CLDN4, SMAD6, ATP5MC2, WNT2B, SLC17A9, ECRG4, NFAM1, CLEC14A, RNF222, C1S, DMRTA2, DMC1, SLC38A4, SYTL3, NOL4, NHSL1, SCT, PGAP3, WNK4, ARHGEF19, CYP2A13, NCOA2, AGRN, SYNGR3, SLC7A3, SLC17A8, GRAMD4, FOXD1, FIGLA, CARTPT, SDCCAG8, RIPPLY3, PAX5, FOXD4, ADIG, TTC28, FOXK1, HEYL, PLXND1, VOPP1, TBX4, RCAN1, ITGA4, CLASP2, SYCN, FAAP20, IRX4, KCNIP2, MTMR7, SPOCK2, RUNX3, FGF5, MCF2, TBC1D28, GDF6, SYNGR1, CYP27A1, GRAMD2A, LDLRAD2, EDNRA, SPAAR, STX5, ROBO4, KRT8, DEUP1, WFIKKN2, CCNI2, OLIG3, NTNG1, C1orf141, GATA3, SLC25A39, FCER1A, RUFY3, AMPD2, ALDH3B2, CDH5, NRXN2, ACHE, KCTD10, HLF, AVPR1A, KLHL21, ATXN7L1, LHX9, WNT6, HRC, SMAD3, FBN2, FOXE1, RPTOR, LRAT, CACNA2D4, NTHL1, PARP15, NKX2-3, CBX5, DES, ANXA2, LMNA, CSGALNACT1, PSTPIP1, BAIAP2, PCSK6, SKOR2, DNAAF9, TRH, EHF, TRIM69, VSX2, CFAP74, VAC14, UCP1, MAP3K11, C2CD4D, RAPGEFL1, ZMYND15, PTGR3, STAP2, DPYS, CR1L, TOR4A, HOPX, IRF7, REC8, RBPMS, LEP, IL2RB, DRAXIN, TFAP2B, LDB3, DDO, GJA3, NFE2L3, UXS1, DRC1, GLI3, ANKRD45, CCDC181, RARB, TAGLN, CCK, RPS18, ENPP2, MAJIN, TRPC5, TAMALIN, WNT10A, KIAA0930, SHANK2, FOXL2NB, TLN2, ITGA11, PPP2R5C, TCF7, LHX6, B3GNT8, ACTG2, COL4A6, CNMD, RSPH9, ITPKA, XPNPEP2, SCG5, ESR1, CAVIN3, GATA4, METAP1D, SLC43A3, ISL2, PDZD4, DKK3, EGFR, PCNX2, TTC22, TWIST1, CPLX1, PAX9, KCNC4, TNS1, VWA7, MAPT, ADAMTS12, PLAT, LIMS1, TCEA2, SLC38A7, ZNF710, FOXN3, VAMP5, HVCN1, RUSC2, CDH3, SPARCL1, GRIA4, ACTN1, EMX1, S100A4, TRIM66, GCK, FLNC, KCNQ4, CCDC8, VAX1, EVI5L, SCAMP5, LRFN1, ATP2B4, ILDR2, SFRP2, GSDME, ADAM30, TPM2, GPANK1, WFDC5, DBX2, NBEA, KLHDC8A, EPS15, NOTCH4, GPX7, GGACT, SKI, CYP2W1, TVP23A, ARL5C, CCDC178, OSR2, MIXL1, TTC6, ERN2, KCNQ5, VAMP8, DSG3, PAX7, CUEDC1, PTPN7, KCNS3, TNK1, NXPH1, RHCG, PROM1, CRHBP, FZD7, ACOT12, PDXK, HIF3A, GATAD2A, TBR1, CLDN5, CPED1, NR2E1, ACSS1, ZNF578, CUX1, EEIG1, PGLYRP1, FOXE3, FCGRT, CFTR, POLR1H, SORBS2, ECEL1, EFEMP1, EBF1, EPS8L1, USP44, ACOT11, IFFO2, MFAP4, NKX2-5, C1QB, ATAD3C, NTN1, DOCK2, COASY, KCNQ1, MYO10, TXNRD1, ITPK1, NUAK1, NRN1, ADAM8, C1orf87, MYF5, OSTM1, CCDC158, ZNF732, TULP1, TUBB6, OTP, WIF1, EPSTI1, KLHL31, H3C6, BCL3, CTNND2, MGA, IP6K3, LY6G5C, INPP5B, MEGF10, MBP, LRRC7, AHNAK, NHLRC1, HDAC4, RAB34, VWF, METTL16, KCNH5, NODAL, ZMPSTE24, TMEM196, ARHGAP39, TRABD2A, FIP1L1, C1QL3, NOX4, SPEG, TEAD1, CYB5R3, CLCN4, PRSS8, INSC, MAGI1, KLF13, CCDC28B, VSX1, SLCO4C1, ETV2, HOXD3, XAF1, DNAH1, NHERF2, ECT2L, SLC35D4, LPGAT1, DOC2A, SLC39A7, RADIL, ZNF236, HIC1, KCP, SERPINB9, UGT3A2, MSX1, RAB31, AOPEP, MAST4, GPHA2, PIGL, RTN4RL1, COL7A1, COL5A2, ITPRIP, ARHGAP23, EFHD1, TBCA, IRAK3, MT1H, PEX10, NKX6-1, GRIK2, C1QL4, SLC16A12, ARHGEF4, TRAK1, MLC1, HOXC4, RFX1, BTBD19, CPLANE1, MARVELD1, MEIS1, SEMA6C, OSBPL5, ARHGAP27, NADK, HYAL4, TRMT44, FOXD4L1, KLK10, TLX2, HTR6, SHC1, GOPC, CXXC5, LIMK1, EVX2, EBF2, ZNF274, RFX8, SLA2, FGFR2, SALL2, FEV, NECTIN4, SLC44A4, PAMR1, GABBR1, NOX3, CCDC81, LHX8, PKLR, PPP1R16B, ST8SIA1, CR1, PRDM14, AKAP12, PON1, PAX3, TBX15, CPT1A, ONECUT2, PRDM13, KLHL34, SLC38A10, SP9, PRSS3, TACR2, NRG1, FIBIN, EFEMP2, DRP2, IKZF4, MAP7, KSR2, RASL11B, RAX, SLC16A3, LGI1, PRDM11, MRTFB, CIDEA, TCEAL5, ANK1, SLC25A42, KL, DRC11, NYNRIN, M1AP, IL23A, FEZF2, C8orf88, PLEKHA6, CFAP44, FERMT3, ZYG11A, PKNOX2, KIF2B, CAV2, CIT, YTHDF1, PPM1L, ITPRIPL1, GDAP1L1, DCTN1, NFATC2, WNT5A, NPR2, ARX, TLX3, SIX1, FBXO40, SCD5, MIDEAS, GJB6, UMODL1, RUNX2, FGF19, ABCC9, TCEAL7, LHX2, HOXD11, SGIP1, MAP1LC3B2, EPHA1, MYBPC1, FEZF1, RGS22, TNIP1, ECE1, SUN1, LVRN, PRR5, CALCB, ADCY7, PDGFRB, PLCB2, ACTA1, RGMA, SMAD7, CFAP45, PRKCB, TBX20, GAPDHS, PODN, GIPC2, ZNF808, PLEKHH3, CLU, LYN, BARHL1, PALM, PDLIM2, PRKAR1B, TBC1D30, TLX1, RCN1, ITGBL1, KCTD1, APBA2, SPTBN4, FAM222A, NPY, FAM162B, SLC12A8, COXFA4L2, FOXH1, SERPINB1, SYNM, RHBDF1, EPHX3, NCAM2, CARMIL2, HPCAL4, SKAP2, GIMAP8, GNG4, HTRA3, ULBP1, CYB5R2, PLEKHO1, MECOM, WNT3A, STING1, ABCC11, CXCL5, TACC2, PTGDR2, CIRBP, NKX2-6, ICAM2, GRM4, EN2, WNT16, NFIA, SIX2, STAB1, ZSCAN12, C1QL2, PYGM, AP5Z1, CD300A, BCAR3, KLK13, FGF8, COX7A1, PCDHB15, ZNF679, GALNT9, TMEM255A, OSR1, GCNT2

Column: can-22-2236_supplementary_data_suppst1-st7.xlsx-S3-Unnamed_22
Caption: Supplementary Tables  Click here for additional data file
Genes (1704): ABCC9, DMRT3, ANKRD45, FBLN5, ANKRD13B, FERMT3, ACOX3, GRAMD4, NTHL1, SLC2A5, PTGER4, LGALS2, CLEC14A, KRABD3, PCNX2, FOXL2, POU3F2, TOR4A, PCDHGA8, TET1, GBX2, EFCAB14, TNFAIP2, ARHGAP40, PCDHGA6, PRICKLE2, PNMA8B, SLC49A3, MACROH2A1, ADGRL4, ITGA5, CCDC33, INPP5B, POPDC1, WFS1, CYP2B6, LRFN5, KANK2, PAMR1, CTNND2, TSPY4, CDT1, MAB21L3, SCAND3, VRK1, SLC17A9, SHC1, C1QTNF9B, SKOR1, SIX1, C22orf15, RGMA, SLC6A5, FOXA1, MACF1, FAIM2, SYNM, PGLYRP2, SHOX2, AVPR1A, SPATS1, HOXD9, RARRES2, PPM1L, RUNX3, LDHD, ACTC1, CORO6, FCGR1A, ESRRG, IFFO2, SLC4A11, GPAT4, MAST4, RUSC2, ETV4, CFAP100, ODF4, GRIK2, POU3F3, HSPB6, AJUBA, TRABD2A, GATA6, SERPINB6, AKNA, HOXB3, ZFP64, TLX3, HOXD12, ANKRD30BL, PKLR, LRFN1, ABCG4, GDF6, ACTG2, PRKCZ, VSX2, EVI5L, MARCHF8, WRAP73, MYOF, SOX7, GABRA5, CLDN5, PDZD4, DOCK2, NODAL, CDH5, TNFAIP3, TRIP6, TACR2, SLC17A3, RAB42, RIIAD1, OR10A3, HS3ST1, CCDC180, SACK1A, C1QTNF12, CD63, EDNRA, KLHL26, CAV2, SCGB1A1, NOX4, PCDHB10, MFAP2, TMLHE, VAX2, FERD3L, LHX8, ALG10, TUBA3E, SLC25A42, SLC25A2, ANK1, TMEM33, PTPRN2, TEK, SYNGR1, DRC1, PCDHGB6, MSX1, UPF1, GPX3, SERPINB1, H2BC11, NINL, SPEN, ADGRF3, TBC1D30, CXCL14, DNAH5, NRM, CYP27A1, PLA2G4B, FOXE3, HHEX, CLDN10, EIF1B, GPX7, RBBP8NL, SLC16A11, ARID5A, FOXC1, MCOLN2, LASP1, ASIC2, TPO, DOC2A, ZNF75D, JMJD8, MYOM2, ZNF709, OTX1, ACSS1, SPARC, ALLC, CYP26C1, CLCF1, SEC31B, POU4F3, ADD3, ATOH1, ARHGEF10L, CLCN4, NAALADL1, LANCL2, FOXP4, CCDC178, WIF1, EMILIN1, ZMPSTE24, GSN, IGIP, INSC, GLYATL1, KLF2, KDM2B, STAP2, METTL24, HPDL, SCNN1B, KLK4, KCNS3, FGF2, RAB12, DDAH1, PRKAR1B, HOXD3, UNCX, PAPOLA, THY1, GUCY2D, CDH3, AQP1, AARD, NR1D1, IL11RA, GDF7, SUN1, ZNF23, C1QL4, ZSCAN12, C1QL3, IFFO1, ZC3H12D, DMRTA2, PLLP, PRRG3, C1orf141, CD34, LEP, PDE4DIP, AKAP19, GJA3, DNHD1, NUDT10, PAPLN, TEX22, PTF1A, CPLANE1, PTPRF, MRGPRF, BARX1, CIT, VGLL3, NIM1K, RIPPLY3, ADPRHL1, TMEM171, CEP120, STAT5A, HORMAD2, CEBPA, SPRING1, APCDD1, DRD5, HOXB13, REX1BD, KL, MAP7, IRF7, PODN, DAB1, PRDM11, TRIO, TAMALIN, TCEAL7, KIF5C, RPS18, SHCBP1L, NXPH1, RGS22, CALCOCO1, CLDN9, RINL, PAQR7, TAC1, DSG3, BST1, GLI3, KCNAB3, GATA3, TBX15, PTGR3, PHF14, LBX2, RXRB, FBXO17, ARHGEF2, A1BG, EEIG1, SHISA2, BRD2, CDK2AP1, NKX2-2, SPARCL1, MAJIN, TWIST1, GPRASP1, LRRC10B, CHD1L, PIGW, CAPG, LPAR1, STAC2, CMTM2, GPR146, TMBIM1, HDAC4, DES, NAALAD2, TMEM106A, COL5A2, EPHA10, PRPH, ACTA2, ACP5, CTNNA1, SLC43A3, TCAF1, FLRT1, TEX46, SATB2, MAGIX, SLC18A2, SERPINF1, SP3, POLE2, SOX2, ZNF236, POU2AF3, EPSTI1, HPSE2, UBA7, MDFI, RNH1, KIAA2012, SLC16A3, DLEU7, DNAH1, NID1, H4C6, H3C12, ARSI, PCDHGA12, PTPN2, SALL2, GSTM2, ZNF90, SPATA19, POU4F2, RASIP1, GABBR1, TAGLN, RHBDF1, NKPD1, FOXC2, NOL4L, TLX2, LCTL, NHERF2, CHST11, XAF1, HAPLN4, ALOX15, DCLK1, GPANK1, TBC1D28, SPEG, SYNPO, MRPS23, ENPP2, PPP1R16B, FIBIN, MUSTN1, CYP2A13, PPIF, FGFR2, CPED1, PAX7, CLDN11, ATP5MC2, INSIG1, ITPRIPL1, EMX1, UTS2R, KLHL31, WDR86, H4C13, NADK, AKR7L, TBX2, GSPT1, SLC2A14, CCDC17, FZD5, TBPL2, TANK, DRC11, H4C9, DAB2IP, BICC1, ANKRD62, CHAD, BTF3, ZPBP2, PRDM8, CSGALNACT1, LHX2, ACOT7, SYCN, LHX6, CPXM1, SLC7A14, IRX3, DNAH8, NRG1, EGFLAM, SP8, AP5Z1, CYBA, TFPI, HOATZ, LDB3, HFE, TMEM63A, RPP25, CDHR2, PDE4B, ZYG11A, RUSC1, DNASE2, GABRB3, VSX1, PLEKHH3, H2BW1, PTGDS, TMEM17, ATP8A2, TOX2, SEC61A1, CYBRD1, EBF1, FJX1, PCDHGA3, PLEKHA7, HOXC11, FEV, ESAM, WNT16, SORL1, NEUROG2, IL20RA, PPARG, NKX2-1, TMSB4X, SIPA1L1, ZNF808, USP17L2, LY86, RIPOR3, RUNX2, FAM131A, CPLANE2, ADAM8, SP4, ANXA6, SLC44A4, TRPM8, FFAR2, SPAG6, CFAP44, PCDHA10, CHMP6, TCEAL5, TPCN2, APOBEC3F, CXCL5, SLC38A7, KIAA1549L, RBFOX1, TAL1, ANKRD40CL, MCC, SLC35D4, PDLIM7, ATXN7L1, SP7, H2BC10, KCNQ4, MYO18A, BTAF1, BARX2, ST8SIA1, SALL4, IL23A, SLC38A4, ATP1A2, KIF26A, CORO1C, COL2A1, CARMIL2, DUOXA2, WNT5A, LMNA, KCNC4, POR, IMPA1, TNIP1, DZIP1, NKX2-8, CSPG4, SLC16A2, DMBX1, DEUP1, KLK13, ASGR1, SHANK2, KRTAP5-11, ZNF679, NPHS2, CNR1, MAP1A, IL2RB, PROM1, SMARCA2, DGKQ, ALDH1A2, RFX8, HES5, LRRC32, CHCT1, PGRMC1, NEFM, NRDE2, ITGA11, PRSS3, FAM162B, SIM1, ZNF322, ADAMTS12, ORAI3, AMT, ZMIZ1, TMEM158, TP53I13, DDX18, HPCAL4, QRFPR, ACOT11, AGAP6, ZNF184, SCGB3A1, ABCB1, TLR5, NR5A2, FXYD1, NCOA2, EBF2, PRDM1, NFATC4, CAVIN1, KCNIP2, CCNI2, SFXN5, SLC22A8, RAX, AOX1, NTRK1, ADIG, PON1, RTN4RL1, AQP2, XPNPEP2, RNF207, ECE2, FGF18, SIGLEC15, ANKRD33B, MTARC1, SYNE4, MARVELD1, IGF2, WNK4, CTPS1, SOCS3, CUL1, PROP1, PDLIM4, CYB5R2, IRAG1, TBR1, IMPA2, ABHD12B, GOLGA3, ZAR1, C8orf88, S100A2, ATP2B4, TGIF1, PIP5K1C, PARP8, SLA2, OR10G7, NOL3, RGN, UXS1, ADAM33, PHOX2A, MRTFB, GFI1, TLN2, MNX1, KCNE3, ANKRD7, LRAT, SRC, DDR2, UBXN10, OR10AD1, SMAD3, PLEKHB1, PRAG1, POPDC2, CRYGN, KLK10, DLX6, KLHL21, ANGPTL2, ZNF154, FAM153A, AOPEP, RASSF1, PDXK, WNT2B, FEZF2, FER1L5, RABGAP1, NR4A2, CLU, SEMA6C, MT1H, KCNG1, LONP2, AGRN, WIPF1, EIF5, STK3, DISP3, BHMT2, LIMK1, WFDC2, CRACDL, PHF19, TOPBP1, JAK3, SOBP, ECE1, DLX5, HLF, ABT1, NOX3, HPN, ADGRA1, OLIG3, HOXD8, RNF17, PRKCB, GNG4, LRRC7, ITGA9, NSD1, CTSK, FOXG1, H2AC16, KCNS1, BCAS1, CCDC28B, IKBKG, IP6K3, ITGA4, WNT3A, DHRS4L2, FBXO40, NOM1, PDLIM2, RCAN1, ADORA3, PLD3, TFAP2A, PEX10, MT1E, CPT1A, PACS2, EFHD1, COL7A1, SNX5, MYLK, ARHGAP45, PFKFB4, KLF13, IRAK3, PACSIN3, FLNC, MYO10, PARVA, TUBB2B, PTPRN, NFATC2, RAPGEF5, WT1, MAFB, SKAP2, LBH, SLC12A8, MDGA2, ECT2L, TXNRD1, HOXD13, MCTP2, EFNA2, GAPDHS, ANKRD53, TNFRSF25, SLC2A4RG, ECRG4, SULT1C4, TIMP2, CHRM1, HAPLN3, DLX2, SLC12A4, PROCA1, NEURL3, TTC34, GATA4, CXXC5, KIF22, OXCT1, DOK3, PNMA1, NID2, IFNL2, TP53I11, DCAF7, CD93, GJB6, PYGM, COXFA4L2, VWF, BTBD19, HMGA1, SCG5, HIF3A, OPLAH, PAX8, EYA4, MPZL1, TBX20, BST2, SIX2, RTL4, SLC7A3, CACNA2D3, TMEM255A, RBM38, NR2E1, EN2, PRSS16, LMF1, ADCYAP1, HLA-F, IL13, NR1I2, CLEC3B, ACER1, OGDHL, NCAM2, ASCL4, KLHL34, KLHL29, TPRA1, UBE2D1, HELT, MAP3K11, GNE, KSR2, TMEM161B, POM121L2, PARS2, HMX2, KRT72, ADCY4, SLC16A4, NKX2-4, ACKR1, F2RL2, NKX3-2, ZNF621, RNF222, CCM2, SLTM, PITX1, SHF, FIGN, OR1F1, PRSS50, PGAP3, SOX21, GP5, SH3PXD2A, NTN1, TCF7, HOXB8, MTMR6, GLIPR1L1, FCGRT, TIPE3, PRR5, NUP42, NEUROD1, ARL8B, FLRT2, TSC2, RETREG1, CCK, NYNRIN, EGFR, KCP, MSI1, MTMR7, ELF4, GPR84, SECTM1, ARHGEF4, ZIC5, LPGAT1, HLA-E, PARP15, PBX1, PLXNB3, ADCY7, GCM2, ADIPOQ, FAM181B, OTX2, EFEMP2, C1QB, SMG6, NKAPL, KLHDC8A, ATP5IF1, COX7A1, TNS1, GCNT2, DENND2A, LRRC3B, HOXC5, DUSP29, GSDME, PER1, TMEM235, SKOR2, SIM2, AKAP13, SOX9, ZNF660, ZYX, CCR7, UNC13D, IKZF4, GAD1, MCF2L, KRT8, MMP14, HVCN1, ACTA1, P2RX5, C17orf107, GPR35, ITPKA, HEBP2, TMEM51, ADGRB2, CCER2, LYN, ZNF311, SLC27A3, SMAD6, NTNG1, CLIC6, PALM, EIF4A2, HYAL2, THBD, EPS8L1, CYP11A1, MAGI1, HTRA3, GREM1, SLC8A3, TCEA2, UCP1, BCL3, GGN, CLDN4, MBNL1, ZNF92, VSNL1, RIPK3, SYCP2L, RPRD1B, ULBP1, SLC14A1, TSHZ3, SFRP2, SYNE2, FGFR1, UMODL1, KIAA1210, TRIM66, PCDHGB5, PCDHGB4, TBX1, TACC2, RPH3AL, CCDC8, LY6K, SCT, TSPAN33, FOXD4, RHBG, CDKN1C, ATAD3B, TFAP2C, PAX5, TNXB, NKX2-3, PLXNB2, RASL11B, TFAP2E, CELF3, CCDC181, LGI2, ALX4, CIRBP, EGLN2, TK2, LRRK1, TBCA, ZSCAN23, SH3BP1, RADIL, ACOX2, ARHGEF38, PXDC1, TERT, CD163L1, EOMES, ALDH3B2, TMEM176B, L1TD1, MIB2, DHX58, DMC1, AKAP12, FBN2, ABAT, GATAD2A, WFDC5, SPMIP8, DMRT2, PGLYRP1, ELF3, PTPN6, NKX2-5, CDH20, SMIM10, MYF6, TRIM69, CYP26A1, POU4F1, TMC8, AKAIN1, HAO2, IFITM1, CCT8L2, FAM151B, BARHL2, RGS12, TJP2, GPR150, TULP1, PRR15, DGLUCY, RUFY3, SPTBN4, MAL, ARSG, AURKB, HIC1, AKT2, IDH2, ZNF492, CNMD, CLASP2, GPRASP3, TBX4, MYCN, ACACB, PCDH17, SLC38A10, PKP3, ARHGAP23, STING1, CPT1B, CERK, CR1L, FOXD2, ADAM30, TBX3, NKX6-1, LDLRAD2, GLI2, ACKR3, ACTN1, GRAMD2A, S100A4, DGKZ, SH2B2, TRH, TBC1D1, ERN1, CHST6, TGFB1I1, ARX, TPM2, TMEM121B, SLC16A12, BCL2L11, TRIM40, DUSP6, PSKH2, CYP1A1, PSD2, NPY, PPFIBP2, GIPC2, HLA-DOA, HMGA2, TNFSF13B, SOX6, ZNF678, FGF11, GRHL3, LAT, PHF11, ETV2, GRIA4, VAMP5, MEIS2, RASGRP4, C1S, SMIM21, FOXN3, E2F8, KLHL1, CA3, LAYN, LHX1, DNAJC15, MAF, KIFC3, ANXA2R, IL40, TBC1D16, BHMT, CHRNB1, FAM222A, SPI1, FABP3, DCAF15, RTP5, ST8SIA3, PANK3, SLC13A3, MEIS1, KCNQ5, CMTM5, NXF1, CYP2W1, SRCIN1, CACNA2D4, PLXND1, PDGFRB, NOTCH4, DICER1, RARA, OLIG1, ANXA2, THBS4, NHLH2, ANKMY1, CFAP45, HRC, EN1, ARC, TMEM94, ONECUT1, RBPMS, ARHGAP27, RASL10A, FEZF1, MIXL1, NYAP1, DBX2, EFS, EGFL6, FOXL2NB, SMAD7, CFAP74, ROBO2, SUSD5, PLAC9, TRIM17, HOXA1, ITIH5, LVRN, TADA1, APBA2, GJD3, GPR68, SEPHS1, NR2F2, MFAP4, TMEM269, PAQR9, DNAJC6, APOBEC3C, VWC2, PRDM14, ARL5C, WNT10A, GALNT9, FAM193A, COASY, RGL3, RPTOR, PTGDR2, MCIDAS, PJA1, RIMS3, ADCY8, HYAL4, NFE2L3, TFAP2B, FAM20C, CEP85, NHLRC1, CCZ1B, DOCK11, FOXB1, SPATA6, KCNH2, HOXC4, SPAAR, DYNC1H1, PAX6, KCTD15, PLAAT5, RSPH6A, RIOK1, ZMYM1, ZNF438, AIF1, OR1A2, DSE, HOXC10, COLEC11, FGFR4, ASXL2, DKK3, PLEKHO1, GRIN2A, FGF8, RAI1, C8orf82, PGLYRP4, CYP2R1, MYO15B, ACSS3, MAP1LC3B2, DOK1, PCDHGB3, ILDR2, FZD2, ID3, SOX11, FEZ1, SGIP1, MGA, OSR1, INA, TVP23A, PRDM13, CYP2F1, THOC6, ZMIZ2, SLIT2, HAND2, KCNE5, DBX1, ENG, PRKAR1A, NKX6-2, MYOZ3, HLX, KCNK9, GNGT2, TMEM174, GSTM1, C9orf152, TSTD1, TMEM54, MST1, MGST2, GSX2, GPX4, C12orf42, ANKDD1B, NUCLEOLIN, GSC, KLF8, ZNF706, PAX9, KCNMA1, CITED1, ADGRG1, ISL2, CYB5R3, BNC1, VAX1, MYL9, FSCN1, GPHA2, SPOCK2, EVA1B, C1QL2, BHLHA9, SPMIP6, CCN1, CCDC158, CALY, UFSP1, TNFSF4, GPX6, TRMT44, PGS1, SRGAP1, DCLK3, PPP1R36, MYL7, ALPK3, PLAU, FAM47C, KCNJ12, MYF5, RAB31, TMEM196, LOXL1, SLC2A3, ZNF735, SLC25A39, RBM46, MGAT4D, OSBPL5, TTC28, ACTR3B, AOC3, H2AC11, RASAL3, UCN, CDX2, NKAP, NDRG2, NMUR2, FOXB2, ZNF106, NPAS2, LTC4S, ALKAL2, BAIAP2, C1orf87, SALL3, PAX2, PTP4A2, RASA3, SSTR4, POMC, CXCL6, ALX3, PLCB2, OTP, FAM3A, DCBLD1, OR10C1, HAND1, PKNOX2, WASF2, VAMP8, SLC10A5, SMIM24, CUX1, IRF2BP1, PLBD1, CANT1, FNDC1, COL4A6, SLC2A2, LIMS1, FCER1A, DBNDD2, PCSK6, RLF, MAP2, LRRC17, HEYL, MDGA1, HLA-A, ICAM4, MT1A, STAB1, CLIP3, TPM4, INPP5F, HLA-G, ZNF12, ITGBL1, DLEC1, PLEC, CAVIN2, METAP2, USP6, FOXP1, HOPX, TUBB6, SORBS2, NXN, PPP1R11, SLC17A8, KCTD19, KIZ, CIDEA, SNX12, TBX6, KCTD1, PCDHGA5, PCDHA2, CDYL, MSANTD3, TMPRSS4, GSTM5, RAPGEFL1, COL11A2, GGACT, SMTN, NFATC3, CCDC81, ITPRIP, MGARP, KIAA1614, MYH9, KCNH5, SHH, CARTPT, KAZALD1, NRXN2, PRIMA1, CNPY1, LTB4R, PAQR4, HMGB1, PROX2, RGS20, SDC1, PCDHGC4, RABL6, KRT7, PDE10A, SSUH2, FIGLA, YTHDF1, TEAD1, WNT3, PADI2, SELENOM, MECOM, CASR, UGT3A2, ARHGEF25, ATG101, IRX4, NPR2, DIAPH1, NCR2, OSTM1, LRMDA, PCDHGA4, TCF21, PCDHB15, LTK, FHL2, ESR1, GTF2IRD1, CD24, DUSP26, BCAR3, CEBPD, GALNTL5, MEGF11, RBP1, TSPAN17, IER3, ROBO4, CDIP1, ARHGAP36, MAMDC2, TEX35, DPYS, MEF2D, LIN28B, ASPG, CFTR, FHL1, PAPOLB, OTOP1, LTF, SQOR, H3C6, MEGF10, PRRG2, AHRR, CD300A, MYADM, SLC7A4, SLC38A2, CFAP161, ISLR, FOXE1, DNPH1, SHMT2, BTBD18, CYTH2, CABLES1, PEAK3, SP9, HCN4, RHCG, PRR15L, GIMAP8, BPI, ARHGEF39, TSPOAP1, SEPTIN9, NBEA, GPR75, NUAK1, OTULINL, ANKRD33, ZIC1, NKX2-6, PTPRO, TNK1, RPP40, PCDHGC3, FOXH1, FBXO39, TACC1, SSTR1, DNAAF6, M1AP, GPR25, TAFA3, ID4, ALPK2, CD8A, FOXF2, NDUFS2, MCF2, NAT2, ZNF777, LMX1A, DCSTAMP, FAXDC2, MAP7D2, TSSC4, FGD5, RASGEF1A, BTG3, CYP51A1, DEFB131A, FGF19, CMTM3, NAT8, PLAT, CLDN14, NEUROD2, SIK1, LGI1, ZNF578, IRX5, GDAP1L1, PCOLCE, ONECUT2, SLC32A1, ARHGEF19, SEC61G, CPN1, NR2F1, GAL3ST2, EMILIN3, BICDL2, DENND2B, FES, RIN1, TCF24, FAM184B, VAC14, GP9, TSPAN10, CRHBP, HOXD4, SLFN12L, NRN1, LHX9, TIFAB, PLTP, NECTIN4, H1-1, FGF9, WFIKKN2, KRT86, SYNGR3, SLC45A1, TMEM114, LRRC4, DPP6, IFITM3, NCOA5, EPHX3, GTF2B, RARB, LY6G5C, PRPS1, ECEL1, KIAA0930, PTPN7, HTR6, CRYGD, FAAP20, SP6, REC8, AMPD2, FGF5, NOL4, CAVIN3, CRISPLD2, SNX32, HOXD11, AFAP1L1, FGFBP3, PRSS8, CPEB4, KIF2B, B3GNT8, ACOT12, RBMXL2, NEUROG1, NHSL1, USP44, MAPK10, PENK, WHR1, NCS1, TESC, NTM, ZNF732, ZFYVE28, KCTD10, DYNLT5, IQGAP2, SLC35D3, MAD1L1, SYTL3, PSTPIP1, GRM4, PCDHGA9, SERPINB9, RAB17, FZD7, DCTN1, OCA2, PCDHGA2, PDX1, PHOX2B, MKX, EYA2, PINLYP, IZUMO1, SH2D3C, ROS1, ZIC2, EFEMP1, ZBED8L, MYORG, WAPL, NCOR2, MAGEE1, ATP11A, FOXK1, SOX1, CX3CL1, TRAK1, CCDC177, LIMD2, HSF4, MYO7A, GPX5, SCRN1, SFTPD, F2RL3, DRAXIN, RGPD3, GAREM2, KRT78, FOXI2, DDIT4L, EHF, CBX5, PLEKHA6, EVX2, ALOX12, BARHL1, ICAM2, ALX1, NFIA, FAM53B, SIX6, VWA5B1, GRIA2, PACSIN1, MYBPC1, GABRA4, ADCY9, MLC1, TRIM61, ZC3H3, HAAO, CR1, FOXD3, PPCDC, MBP, SSH1, DLX1, SPRED3, FOXD4L1, INF2, DRP2, PAX3, SLCO4C1, TLX1, DGKA, UBL4B, OSR2, EXOC1L, ZNF75A, ZMYND15, PHLDA1, SIX3, ZNF141, CERKL, PCDHGB7, NFAM1, ITPKB, RSPH9, DRGX, ERN2, PRMT2IP, SPMIP5, CUX2, ADCY1, CREB3L1, ZNF274, PHLDB1, EPS15, LDLRAD4, SHROOM2, SYNGAP1, GLOD4, YBEY, CD200
